Paper: PMC11901526
Gene lists read by software from the paper's tables and supplementary files (Rummagene). Names were converted to human gene symbols, whatever the organism studied; row order is not kept.

Column: nutrients-17-00916.nxml-Table_2-Gene_Names
Genes (10): BAK1 CCDC63 CPS1 HCRTR2 LRP2 MRTFA SHROOM3 SLC34A1 ST7 WDR72
